Paper: PMC12674300
Gene lists read by software from the paper's tables and supplementary files (Rummagene). Names were converted to human gene symbols, whatever the organism studied; row order is not kept.

Column: LABT_35_2346223.nxml-Table_2-Target_Gene
Genes (8): LPL NENF DGAT1 GTF3A PNPLA2 PLIN2 GPAM UXT
